Paper: PMC5874679
Source: Rummagene, which extracts columns of genes from supplementary tables. Genes are given as human symbols even where the study used another organism, and not in the table's order.

Column: biomedicines-06-00022.nxml--Target_on_LSCs
Caption: without the T315I mutation. A non-randomized multi-center clinical trial of SL-401 as consolidation therapy (**Table 1**)  Completed and ongoing clinical trials targeting antigens expressed on LSCsCD33CD123Bcl-2WT1HA-1BMI-1CLL-1CD44; CD44v6CD47
Genes (7): ARHGAP45, BCL2, CD33, CD47, CLEC12A, IL3RA, WT1
